Gene lists read by software from the paper's tables and supplementary files (Rummagene). Names were converted to human gene symbols, whatever the organism studied; row order is not kept.

Genes (18): WNT4, ARL8A, MYC, P2RX1, GADD45A, RPL29, EEF1B2, QPCT, CFLAR, HSPA13, GZMB, NKG7, GNLY, RPS5, ITM2C, NPM1, TUBA1B, STMN1
Column: 41467_2022_28266_MOESM3_ESM.xls-NDMM01-gene
Caption: of the differential expression analysis for each individual patient is available at Supplemental Data **1**  Supplemental data 1

Genes (416): BBC3, H1-2, FOS, RPLP0, RPL23A, RPL36AL, CARHSP1, MT-ND6, RPS13, KLF3, RPS24, RPL27, RPS6, SKA2, MCM4, RPL35, EZR, GINS2, ZFP36L2, VAMP2, CLIC1, MCM6, RND3, RPL24, CDKN1A, CCPG1, PCLAF, PTMA, HMMR, ISG15, EMP3, CYBA, RPL18A, SNN, SLC1A5, EGR1, TARS1, TOP2A, TMEM106C, RPL26, RPS27A, H2BC11, MT-ND3, MAPK3, GYPC, FKBP11, RPS5, CIMAP1B, COX6A1, MT-ND5, UBE2L6, S1PR4, MYDGF, CD81, PFN1, ZDHHC12, C12orf57, CYTIP, CD9, DDIT4, FXYD5, EBP, ATP5MF, HMGN2, NASP, RPL29, MPC2, P2RX4, BTG1, TK1, GSTP1, PKM, EIF4EBP1, LAGE3, HMGB2, BLOC1S1, BIRC5, TYMS, LSM4, RSL24D1, MYL6, IARS1, AHNAK, RPA3, MKI67, MT-ATP6, NME1, PLP2, ANP32B, IDH2, SNRPF, BUB3, SPP1, ENO1, ANAPC16, MT-ND4, RPL9, CCDC144A, FBXO32, TNFRSF13B, KLF2, YPEL3, RPL39L, GADD45A, MT-ND2, RAD23A, MT-CO2, H3-3B, MT-CO3, WARS1, ITM2C, NUCKS1, YBX1, CISD2, CENPW, ANXA2, RFC4, GGH, SLC38A2, FCGRT, PCK2, ASS1, TXN, UCP2, HSP90AA1, ZNHIT1, SELENOK, SLC25A39, MCL1, RPL6, CALM3, TNFRSF17, MCM3, IL6R, CHCHD2, MDK, TUBB4B, DNAJC1, BRCA1, CXCR4, ARHGDIB, ASNS, PNRC1, VAMP5, CST6, PSIP1, IFI6, SLC25A5, CLSPN, CALM1, OST4, IFIT1, IFI27L1, RPL37A, LIMS1, PRKDC, TPI1, RPS29, TBC1D9, KPNA2, RPL4, PSAT1, MZT2B, TENT5C, SRGN, MCM7, PSME2, ITM2B, GNAS, IFI35, MZT2A, ZBTB38, RPL22, RANBP1, DYNLT1, UBA52, LTB, UQCRH, CKS2, RPL31, MAD2L1, STMN1, DNAJC9, ATP5MC3, SYCP3, H3-3A, ANXA11, CD38, TXNIP, CDT1, UBB, PELI1, TIMP1, CAT, TPD52, CDK1, PPIA, XBP1, PLSCR1, LMO4, PPDPF, UBE2S, PCGF5, TALDO1, HINT1, S100A11, PRDM1, XAF1, PA2G4, CLPTM1L, UBE2B, RPS14, CDKN1C, HSPA8, ATP5MG, CCDC32, APOBEC3G, RPS16, SUMO2, FAM107B, RPL7A, MAN1A1, JUN, ANAPC11, IFI44L, RPS18, BSG, H2AZ2, TMSB4X, SMC2, MZB1, BLVRB, NUDT1, NAP1L1, CXXC5, DUSP5, NUSAP1, H2AX, TNFSF10, CENPU, TUBA1C, TAP1, ANKRD28, LDHB, RPS11, SMAP2, FRZB, SNRPD1, SLC3A2, HDGF, RBX1, UBE2T, TMPO, CHMP5, MAZ, DHFR, CORO1C, FTL, CDKN3, SIVA1, MACROH2A1, RAD21, GNG7, DBI, HLA-E, RNASEH2C, CHPT1, MTHFD2, IER2, UBXN1, CEBPB, HELLS, SRSF3, HERC5, SMC4, LAMP5, MT-CO1, STOM, IL6ST, CKS1B, CD52, RPL7, RPL32, HEBP2, SKP1, FEN1, BTG2, DUT, SEL1L, RPS8, RHOA, SERF2, IFI27, NTAN1, GMNN, CALM2, JUNB, LGMN, TIFA, MT-ND1, RTN3, DERL3, RPL39, FDPS, LGALS3, LDHA, UBALD2, S100A6, SET, PRDX2, P2RX5, MCM5, SAT1, RGS1, RPL22L1, OAS1, LILRB4, CBX5, TSPYL2, DNMT1, H1-10, JPT1, EPRS1, MYL12B, DNAJB9, PERP, STAT1, EIF1, SPATS2L, TFDP1, TSC22D3, LSM3, TIMP2, CENPM, PHF19, HRK, CLDN3, ATAD2, TUBA1B, MAFA, CHAF1A, PTMS, CFL1, RHOB, SPN, AQP3, EDNRB, JUND, RPLP1, TXNDC11, ATF4, SNRNP25, RRM2, GLRX5, FTH1, ASPM, TUBB2B, PRDX5, PEBP1, ARF6, H4C3, PTTG1, TUBB, CALR, LY6E, KIF22, CDV3, CARS1, DEPTOR, ATP6V1G1, IFIT3, UROD, EVI2B, PSMB9, PHGDH, LGALS1, RPL15, CEBPG, SNRPB, ZFP36, SH3BP5, H2AZ1, VPS29, HMGN1, UBE2D3, RPL41, IRF7, RPS4X, HERPUD1, MT-CYB, PCNA, DUSP1, HNRNPAB, SHMT2, ISG20, RPS27, ERN1, PARP1, CORO1A, RNASE6, ITGB7, IFITM2, ZWINT, COX7A2, NUDT8, RAN, GAPDH, HMGB1, ALDH1L2, DYNLL1, JCHAIN, TMSB10, GSPT1, DYNC2I2, HAX1, CCND2
Column: 41467_2022_28266_MOESM3_ESM.xls-NDMM02-gene
Caption: of the differential expression analysis for each individual patient is available at Supplemental Data **1**  Supplemental data 1

Genes (1696): PPDPF, TSPAN4, CNTRL, FYB1, PKN2, TLR2, ZNF207, BDH2, SRP14, TIMP2, MPDU1, ZFP36L1, ANGPTL2, TMPO, SFT2D2, BAX, GADD45B, SNAI2, AGTRAP, ARID4B, NOL4, NFIA, TUBA4A, ZNF784, ETS2, TRAPPC1, ITM2B, CEBPB, CLEC2B, MPZL1, NRBP1, GINS2, CYTH1, BLOC1S1, THBS1, AGFG1, APOC1, TBL1X, GNAI2, PID1, HMOX2, STOM, ARL3, COL6A2, RETREG1, C5AR1, ZHX1, GPBAR1, ST3GAL5, KRTCAP2, UBE2S, SH3BGRL3, SSR2, PPIA, ARHGAP45, PSMC1, ZCCHC17, ISG15, SCIMP, CST3, ID3, ABR, SNRPD1, EIF4G3, RHOC, VCAM1, ADGRL2, TMX1, C11orf96, ARHGAP9, FLNB, RPL39, RASSF6, PLEKHH2, GJA1, PSMB3, NFAM1, PPP1R18, SPCS3, LIMD2, SP110, KDM1B, PALLD, CD99, RAB32, ZC3H13, NUDT1, GIMAP2, PGLS, CEBPA, TPT1, TACC3, TFDP1, HLA-DPB1, AKNA, TMEM127, ANKFY1, S100A10, ST13, PAK2, CAPZA1, STK40, IFI16, RAB11B, MAP3K11, UQCRH, ARL6IP1, IGFBP2, TUBA1A, SLC7A10, S100A13, MAP3K7CL, PIK3AP1, SNX10, C12orf75, VGLL3, PLSCR1, NAV2, RAB13, CRK, PFKFB4, AQP3, DNAJC9, APOL3, PRKCB, H2AX, SLC25A36, PHF3, ZMYM4, SLC16A3, CXXC5, FCGRT, FPR1, MYO9B, KPNA6, ARFGEF1, MEF2C, DENND2D, PPARG, DERL3, CFD, HMGN2, PRMT2, JAK1, HLA-C, FGF7, BANF1, DIS3, HLA-DRB1, TAGLN2, OSMR, ZC3HAV1, SELENOK, CD300E, CDK5RAP1, GABARAPL2, CBX3, RECQL, HELLS, P2RY13, SLFN5, SMCHD1, ANXA2, HNRNPK, QKI, PTGS2, OFD1, MPP1, TTYH3, FGD2, ERAP2, DYNC1H1, IL16, RPA3, CEBPD, CEMIP2, PRKACA, PKM, ACTN4, CD164, SLBP, SLC22A3, CTSO, PLEC, FRMD6, CYGB, ACAP2, VPS13B, FCGR3A, CORO1C, CKLF, TF, RIPOR3, RNF213, FSTL1, CSRP1, SBDS, HOOK3, FMNL1, METTL16, ATP6V1B2, OLFML3, RRAS, BLVRB, AGR2, COPZ2, TCEAL4, CAPG, IFIT1, FEN1, PHF14, DMD, RBM17, WDR77, XRCC5, SIL1, HCFC1, C1orf122, S100B, RFTN1, SLC31A1, RASSF1, DTX3L, CAPNS1, DDX18, H2AC6, BTBD7, SCAF11, ZNF385A, CA2, H2AJ, GSTK1, GAS6, LCP1, PLSCR4, PER1, ARL4A, CDK12, GZMK, NSRP1, IKZF1, STAT1, TMED10, NDUFB11, RBP1, GNAI3, SLC7A2, APOD, GALNT1, NDN, EMP2, MFSD1, NHERF2, PLBD1, RGS18, TUBB1, POLE4, IGLL5, LTBR, PSMA4, ENPEP, STX12, TM9SF3, PTPRC, PDCL3, LST1, ANXA4, TMEM64, MGMT, RHOB, FGD3, ANGPTL4, GNS, PCM1, ESD, COX8A, LSAMP, GGT5, DDR2, ACSL4, TMEM98, AP2S1, SIVA1, MAP3K1, TENT2, ME2, C19orf38, MT-ND2, RAC1, IRF5, TAF7, XAF1, TNFAIP8, TNFRSF1A, ATP6AP2, C12orf57, LPIN2, NEU1, UBXN11, SCAMP5, WASF2, TNFAIP6, SSR3, SYNPO2, TMSB4X, EPAS1, STX7, HNRNPR, FMO3, SNRPB, TCEA1, OAS2, SNX18, APBB1IP, CYFIP1, ZBED1, ACSL1, MAT2A, YBX1, LILRB3, MTMR14, HMOX1, NDUFS5, RGS19, MBD4, GTF2H5, COTL1, HNRNPAB, WASHC1, SNX6, ITM2C, ANK3, CELF2, WAS, IRAK3, HMGN3, DEPP1, TSPAN14, S100A4, BTG1, MNDA, USP34, RALBP1, NMI, HIPK3, ZCCHC2, NR3C1, ARL6IP5, MANF, ATP13A1, BCAP31, WDR1, LAIR1, TRIM14, VCAN, SBF2, HNRNPF, CCDC14, PTGDS, DNMT1, HEBP1, CAP1, SMG1, MCTP1, DUSP6, XPO6, EPB41L3, GLTP, KLF2, CEACAM4, TLN1, GMNN, NUFIP2, TMEM59, GRK2, LAMB1, RNF19A, ABCA8, ITGB5, SCAMP2, ATP11A, BLVRA, MYDGF, LSM4, NRP1, RALA, IER2, GSAP, LPGAT1, EFEMP2, KIAA0232, CTNNA1, CSF3R, MYH9, CTSS, CLEC7A, CSNK1G2, CYBB, JMJD1C, ANKRD13D, APOE, NCKAP1L, JPT1, GHR, IL6ST, ASAP1, RARRES2, LIMA1, CD36, FAM120A, CIB1, NOTCH3, SDC3, PIK3R1, CHEK1, SAE1, PREX1, CYB5R3, IFITM3, ATPAF2, YWHAQ, PYGL, SNAP23, ENO1, ANP32B, AGPAT2, HERC4, SHKBP1, SCNM1, LSM5, ODF2L, KIDINS220, CAMK1, FEZ2, SPRY1, MBD2, S100A6, SLCO3A1, PLCB2, NDUFS1, CPVL, JOSD2, IFNGR2, GIMAP8, RGS10, SYK, C1S, ZNF292, MED13L, ANXA6, SMAP2, CHID1, GMDS, LFNG, CYP1B1, ADCY7, PLAAT4, IER5L, CXCL12, SPAG4, PSME2, RNGTT, DYNC1I2, CCDC50, AP2M1, LPL, FERMT2, CD4, TNFSF13B, EGR1, FKBP1A, MS4A6A, MYO1G, TGFB1, RPS24, BNIP3L, NINJ1, LGALS3BP, ATP5F1E, KDM5C, ITIH5, CTSB, IFI27L2, ANP32A, ATAD2B, ACTN1, ARPC3, S100A9, FAM20B, TNS2, GAPDH, GBP2, CASP1, TCF7L2, M6PR, PGRMC1, GIMAP1, HNRNPH2, OCEL1, IL6R, PCDH18, MYO1F, MIIP, KITLG, RAC2, CNPY3, ESF1, NAIP, TPM2, RALB, HCST, CALD1, IFI44L, TANK, SDF2L1, TRIM38, AP1S2, SECTM1, DOCK5, JUN, LEPR, H1-4, TCIRG1, EIF4A3, FBLN1, TPBG, COL6A1, TBC1D1, KARS1, OAZ1, MYL12B, IGFBP5, ZDHHC7, PPP4R3B, MLKL, KCTD12, TFPI, KLF6, SGCB, TPR, GCH1, TUBB4B, DDIT3, MBTPS1, BCL7C, NAMPT, LMNB1, ANGPT1, CD302, HCLS1, ADGRE5, THRAP3, IL17RA, ITPA, C1R, DTWD1, GNG2, FKBP2, ARHGAP30, GLDN, TMC8, SLC2A4RG, LGALS9, ARID5B, GIGYF1, SOX4, C1QTNF1, GLUL, PITPNB, PNRC1, IGFBP3, PTMA, NOTCH2, HMGB1, LMNA, AZI2, PRKAR2B, CHTOP, TRIM8, MGLL, ARL8B, APBB2, ECRG4, TRIM22, GRINA, CHI3L2, CD300LF, HLA-DQA1, THEMIS2, TLE1, LPCAT2, ACTR2, TNS3, PRKCD, GGH, IST1, ACTG1, COMT, UBE2L6, LYST, EFHD2, ARPC1B, HBEGF, VAMP5, SELENOP, NBDY, FERMT3, RNASEH2B, CBX5, GPAT3, MT-CO1, TKT, VPS33A, CARD19, VAV1, MZB1, SIGLEC10, VAMP8, GFRA1, WDR86, TXLNA, SLC11A1, STAB1, CD53, JUNB, MSRB1, TOR1AIP2, TMBIM6, MTSS1, IFI30, RTN3, BLTP2, RSRP1, SHTN1, SLPI, GPSM3, CRISPLD1, RASSF4, PTMS, NAGK, ENTPD1, DOK2, TUBB, SPTLC2, SRGN, CTSC, RBP7, MS4A1, CCND3, TREML1, SMC1A, BMPR2, WARS1, NCOA4, GPX8, COX6B1, TEX9, JAML, RIN3, IRF2BP2, SEC11A, MTF1, COL3A1, FKBP8, PLEKHB2, SPTBN1, PTPN13, ARHGAP27, TENT5C, PPM1K, ZFAND5, MXRA5, PPP1R14A, ENAH, BRD9, ITGBL1, MAZ, TSPAN33, ITGB2, RGS13, NRIP1, OS9, MAFB, LAMP1, PGM2, ZEB2, OAZ2, H1-3, TMEM258, MSN, UCP2, ABRACL, CAVIN1, EIF4EBP2, GASK1B, NCF2, PNRC2, RPS6KA4, GNAI1, SUSD6, CES2, B2M, EXOC3, H4C3, NCOA7, BGN, IL10RA, ATP1B3, PIK3R5, CD300A, ENG, CDKN1C, EXOC7, ZDHHC20, FAM89A, DCN, MPND, CAVIN3, FES, PNPLA6, RASSF5, IQGAP1, ATXN3, TNC, CCDC80, BRI3, GRK3, TGFBR2, SIRPA, PPIC, CD37, S100A8, BCL2, FKBP11, CBL, SSBP4, SGK1, IRF2, LIPA, GBP4, DOCK2, SLC7A7, DAB2, NUP62, FKBP15, RUNX1, EGR2, PPP1R12C, HLA-DMB, CD52, CIITA, AP1M1, P3H2, RIF1, ITGB1, TMEM132C, NUDT3, TMEM176B, LAMTOR4, SH3KBP1, GNA13, ARHGEF6, MOB3A, GIT2, CTDSP2, PARP9, THY1, KLF3, EIF6, KYNU, CD79A, ITGAX, GCC2, MACROH2A1, TMEM106C, CD84, GPX4, MGP, BICC1, CTTN, EVI2B, APP, AKAP12, SRSF3, SPARCL1, SERPINH1, AGPAT3, GATD1, APPL1, EVA1B, MAP3K8, CEP164, CSK, CES1, ADPRS, DUSP3, RNPEP, TMEM108, ZNFX1, VPREB3, EPB41L2, GTF3C6, LILRA2, ZNF703, ZMYM2, KRIT1, CORO1A, C3AR1, TGFBI, FOS, AIM2, OAT, BIRC3, POGLUT3, GATAD2A, VPS4B, BABAM1, G6PD, CARD16, KMT2C, ZYX, OSBPL11, LYPD6B, ANXA5, SCLT1, SERINC3, EDEM2, HSBP1, SH3BP2, PRSS23, HNRNPU, ZFP36L2, CPSF1, LAMC1, CLPTM1L, FAM241A, SLC15A3, AGO4, KHDRBS1, ARRB1, GPBP1L1, ANTXR2, PLIN2, NKTR, RASGRP3, NFIC, H6PD, DOCK8, LAMA4, ENTPD6, INSIG1, IFITM2, SP100, ATP6V1A, SLC40A1, LMAN2, CD33, CAST, NAGA, EID1, AEBP1, PRRC2B, NME4, UGCG, PLEK, STRAP, CDKN2D, COBLL1, CFDP1, PGK1, PEA15, ITGA1, MAP4K4, IL34, MT2A, FKBP5, BAZ1A, CXCL16, CDH11, DAZAP2, RAB35, RHOA, RBM43, SAMD8, VPS35, PCOLCE, BCL11A, CP, MGAT1, PRKAR1A, DST, GPCPD1, IRS2, CTSH, SYPL1, AOAH, EPSTI1, MYL9, ID2, GSN, ITGAL, TAOK1, PRAM1, YBX3, NRGN, FRZB, RAP1B, NUPR1, RANBP1, SMCO4, CSF1, CCL2, HLA-DPA1, MT-CO3, PPM1F, DBNL, APOL6, RAI14, MORF4L1, SHPRH, RNF6, RGS12, DDB2, DDOST, CYSTM1, CAPN2, HIF1A, MT-ATP6, LASP1, SULF2, SERPINB1, HNRNPA2B1, FIBP, PSAP, ARPC5, SNRPD3, PHACTR4, DNAJA1, XRN2, MX2, MAP2K3, AP2A1, TXNIP, SUMO3, LUM, CPPED1, PLIN3, RBMS1, ZFP36, STAT3, PILRA, NLGN4X, LYN, SPN, ADA2, COL1A2, PTPRJ, REL, JDP2, CTSL, PGD, NBR1, RASGRP2, LRRFIP1, TBXAS1, MEFV, TRIP6, SEMA6D, NUP93, BST2, ADAP2, ADCY3, PECAM1, SLFN11, F13A1, RCN2, CORO1B, TYROBP, DDX3X, MIDN, HEXA, RHOBTB3, MT1E, CAMKK2, NLRC4, ADAM28, GIMAP4, VEGFC, ABHD14B, PLK3, ALOX5AP, OSCAR, SCP2, CD40, ENDOD1, FTH1, CD81, PA2G4, PLAC9, OTULINL, SMC2, DDX56, SEC11C, SUGP2, SNAP29, GPX3, PPP1R15A, DYNLT1, ERRFI1, CYRIA, LMAN1, RCN1, MDFI, LAPTM5, AHNAK, CHD1, DYNC1LI2, POMP, CSNK1A1, DAGLB, KDM6B, MMP2, DIAPH2, NNMT, GNB1, ATP6V1G1, SLC25A37, HK1, MSRB3, TMSB10, VPS41, VMP1, CHURC1, WIPF1, RAP2B, RAP2A, CNDP2, PLPP5, TMEM176A, PMEPA1, ADIRF, MRTO4, FLNA, CALCOCO2, EFTUD2, CCND1, LY6E, LGALS2, CCR1, TPI1, NHSL2, PTEN, SELPLG, MAPKAPK3, GK5, RBMS3, CAVIN2, ANKRD11, ERLEC1, PWWP2A, SELL, YWHAG, LITAF, SERPINA1, CKS1B, DEK, SNX13, EGFLAM, RPL28, WASF3, EXOC4, H1-10, MXRA7, PGF, PDGFRA, CHCHD2, DAAM1, DDAH2, NID1, LRP1, PTTG1IP, RSU1, ATP5F1B, S100Z, MARCKSL1, CMTM8, S100A11, FGL2, FN1, POU2AF1, LILRA5, OAS3, TRIM56, FOXC1, DMXL2, CLEC11A, S1PR3, RAN, CTSD, MACF1, SOCS2, HAPSTR1, MAGED2, CDC42, LGALS1, AKAP13, CERT1, GINM1, SHC1, FNDC3B, ILK, TPST1, CYB5A, RIPOR2, FUS, SAT1, STING1, MAP7D3, GMFG, ARHGAP5, JUND, BCAP29, DRAM2, NUCKS1, PACSIN2, PRRC2A, DDX1, WNK1, FTL, CX3CR1, PEAK1, ILF3, SLAMF7, NCAM2, GNB4, SKAP2, APOL1, NFKBIZ, CFH, IL1R1, SERPING1, VASP, RPS14, PDGFRB, EEA1, PARP14, DNAJB9, VPS37A, STMN1, LCP2, FGFR1, ADD3, EMILIN1, ZNF362, PGP, EHBP1L1, H2AZ2, DHRS4L2, RHOG, STAT2, TNFSF12, MX1, ARRB2, PPBP, PTPRE, PLEKHO1, P4HB, ZBTB20, RNF145, CD163, TPD52L2, GSTP1, CSAD, SIRT6, C1orf162, PLPP1, PTPRA, FPR3, PCNA, MYL6, HSP90B1, HES4, DENND2B, PHF19, EAPP, KLF4, RGS2, BANK1, CSTA, ZCCHC24, GLMP, RREB1, MGRN1, TOP3A, ODR4, BMP5, TMEM37, RPL39L, HACD3, SCPEP1, CNN2, IFT57, WDFY2, BIN2, SVEP1, TSPO, LRRC25, MCM7, ASGR1, N4BP2L2, MAPRE1, DPYSL2, TIMP1, PDK4, CD63, SSR4, EBF1, HHEX, SDCBP, ANXA1, FMO2, NUCB2, SULT1A1, ALDH3B1, PFKL, SELENBP1, IFNGR1, GIMAP7, CLEC12A, SLC1A3, LAMTOR2, JCHAIN, NDRG1, ACAA2, RABGAP1, MTPN, C5orf15, FGD4, LIMS1, LYL1, PTBP3, EML4, NBEAL2, PAIP2B, FCER1G, AP1B1, SINHCAF, CCL5, STX11, SOD2, COL6A3, ALDH1A3, TBC1D9, ACTB, DDX39B, GNA15, SPATS2L, ITGAM, NPC2, CMTM3, AMD1, TYMP, TMEM150C, IFI44, SPAG9, PTAFR, MARCO, TRIOBP, RAB34, NTRK2, PLEKHO2, SIGLEC1, BASP1, SLC43A2, ALPL, HVCN1, CD14, APOBEC3A, WDR82, MRPS21, PPP4C, TLK1, TPM1, NFAT5, MVP, PYCARD, S100A12, ARL4C, E2F1, TESC, RTN4, TBL1XR1, ESM1, ARHGAP26, PCYOX1, MAD2L1, MPEG1, SPARC, TAGLN, AMPD2, LMO2, CTBP2, NADK, TBL3, H1-2, MROH1, H3-3B, BORCS7, HTATSF1, CNIH4, XBP1, CALM2, XPO1, RAB31, ADAM17, LIFR, EMP3, GNB2, CYBRD1, TWF2, UQCR10, PAPPA, PLXNC1, MYL12A, SRRM1, RAB8B, LAPTM4A, ZNF22, RNF166, GLRX, RAB5C, DIAPH1, BOD1L1, TNRC6A, SET, DSTN, UBE2I, RC3H2, WSB1, CMTM6, PDIA6, TIMP4, PAG1, CLIP4, LILRB2, NECAP2, TPP1, LNPEP, CTNNAL1, ZFHX4, HSPB1, ARGLU1, HIGD2A, IER5, ADD1, SLC12A9, PPT1, ATP1A1, MRPS6, IGFBP4, NSD2, NEURL1, RTL8A, MYD88, VWA1, EBF3, CLMP, GRN, SYNE2, MBOAT7, PDLIM2, INPP5D, CCN2, RNF130, SELENOM, SLC66A2, CHMP2B, ERP29, AIDA, CHL1, BAZ2A, RPN2, SPPL2A, CFL1, SERPINF1, AKAP9, FST, PRDX4, MTDH, EZR, HMGB2, SRSF5, PLEKHA5, APLP2, RNF149, GALNT11, SIDT2, SELENOW, DUT, FYN, SNN, PPP1CB, PLPP3, MOV10, FCGR2A, ERN1, MRPS27, YWHAZ, AAMDC, PDZRN4, CD93, ZCCHC10, CYBA, ATP5MJ, TBC1D10B, SF1, MOB1A, IFITM1, SOCS3, ATXN10, UBE2D1, BHLHE41, SLC31A2, UBE2T, TNFRSF1B, CARHSP1, ZNF217, DPP7, ABCA6, ARAP1, PARVG, JAK2, MAN2C1, FBLIM1, TBCB, RPS6KA3, BNIP2, PLXNB2, BZW1, VCL, ZNF672, STXBP2, SLA, PF4, GLIPR2, CEPT1, OPTN, DENND4B, TNFAIP2, KHSRP, KRABD5, CHRDL1, CALM3, IBTK, PLAUR, TUBA1B, PSIP1, BST1, USP4, CENPU, YWHAB, OAS1, SERINC1, PTPN18, STEAP4, CAT, IRF1, SIPA1, CD74, CCND2, COLGALT1, NCKAP1, PUM2, CRYBG1, CYTH4, PKN1, CD151, LTBP2, SAMD9, CCDC82, CSE1L, FAM107B, MTF2, CTDNEP1, SLC4A1AP, LILRB1, RIN1, HIP1, DHRS7B, SPI1, GNA12, GPM6B, SLC2A3, MARCKS, HERPUD1, DLC1, GPR65, FGR, SAMHD1, UBASH3B, UBXN2A, MS4A7, MAPK14, ARF3, ARHGDIB, UGP2, NASP, TNFSF10, EMILIN2, VIM, IGFBP7, FHL1, NCOA1, USP15, NDUFS4, PTGER2, LACTB, PDIA4, WDFY1, TPM3, SAMSN1, PNISR, ARHGAP4, CD68, YWHAH, CXCR4, PLXDC2, TFRC, NFE2L2, EIF4A1, CFP, IREB2, UBN1, RALGPS2, GCA, NT5C3A, VGLL4, RAD21, INSIG2, TMEM50A, TMEM87A, NFKBIA, HSPG2, ARF5, DENND10, GOLIM4, SNX30, VSIR, TLR4, ZKSCAN1, CHMP5, PFN1, LGALS3, LTA4H, CTSK, SPATA6, MXRA8, RAB11FIP1, COL1A1, SLC39A1, SPTLC1, ISLR, CLU, MCM5, IMPDH1, AIF1, STMP1, ZBTB7A, MCM6, HLA-DQB1, DNAJC8, TACC1, CTNNB1, NCAPD3, RETREG3, PHC2, TLR7, ARHGEF1, TMOD3, KIAA0930, EIF4EBP1, LEPROT, ADSS2, DOCK11, ADISSP, CRELD2, HSP90AB1, QPCT, TMBIM1, HAUS1, SQSTM1, BTG2, CPM, MPRIP, PDCD6IP, NIPSNAP3A, CCDC124, MYLK, H3-3A, HLA-DRA, ASAH1, SDCCAG8, SUMO2, AHR, HADHA, SMAD5, CTSF, TSC22D1, MAP1LC3A, SPG11, CENPX, GBP1, LPP, IGSF6, MTHFR, OGFRL1, LILRA1, PPP1R9B, C7, ARPC2, PABPC1, MS4A4A, MLH3, RBX1, EPHX1, IFI35, ALDH9A1, ATP6V0D1, CYRIB, CSF1R, OSBPL8, SUSD3, BEX3, RXRA, LYZ, ABI3, MAGED1, CALHM2, ROCK1, H2AZ1, RBM5, MLLT6, RILPL2, DSE, SH2B3, OLFML2B, SMC4, ENPP2, EMC8, CLTC, DTYMK, MICAL1, TUSC3, NCOR2, HNMT, FLII, MPC1, ECM2, ACAP1, TCF4, NUP88, ATOSB, HCK, TYK2, SORL1, UBE2A, PTPN6, HSPA1A, ADAMTS9, TGOLN2, CORO7, POU2F2, EPS8, COL14A1, FBN1, REEP4, IKZF3, ZCCHC7, CAPZB, FCN1, RAP1A, STK10, LSM3, RABAC1, TCF7L1, TBC1D10C, HP1BP3, SSPN, ARPC4, PDK1, RP2, LHFPL6, MCM3, HSP90AA1, SORBS3, ZNF106
Column: 41467_2022_28266_MOESM3_ESM.xls-NDMM04-gene
Caption: of the differential expression analysis for each individual patient is available at Supplemental Data **1**  Supplemental data 1

Genes (21): RRM2, RPS21, H2AZ1, STMN1, IFI6, ATF5, JCHAIN, MAPKAPK2, FOSB, GSTP1, TMSB10, RRBP1, H4C3, HLA-B, JUN, MX1, TUBA1B, RSAD2, ISG15, TNFSF10, KLF2
Column: 41467_2022_28266_MOESM3_ESM.xls-NDMM05-gene
Caption: of the differential expression analysis for each individual patient is available at Supplemental Data **1**  Supplemental data 1

Genes (228): HELLS, EIF1, TNFRSF18, CKS2, RPLP2, RPL29, PKM, RPL30, CD79A, H2AZ1, ATF5, MAL, RAD51AP1, TUBA1B, RPS11, RPA3, HLA-B, BUB1B, MT-CYB, PPA1, FEN1, RPS5, CCNB2, RPLP1, TYMS, RPS18, ICAM3, XRCC2, UBB, RRM2, ATP6V1G1, CENPW, MYL12A, EIF3E, ASF1B, COMTD1, GMNN, FTH1, MESD, FCGR2B, SKA2, FKBP2, SLC3A2, MCM7, CDK1, HMGB1, TMED9, RHEB, MT-CO2, RPL39L, E2F1, NPDC1, HMGN2, DUT, MT-ND1, WARS1, C12orf75, ATP5MC2, ATAD2, CALM2, CENPM, RPL8, MT-ND2, H4C3, GGH, CALR, LSM3, TK1, XBP1, PCNA, GINS2, RPL7, SNRPD1, TMSB4X, UBE2C, STMN1, MIS18BP1, HMGB3, CCPG1, ANP32E, VRK1, MAD2L1, TMPO, SRPRA, UBALD2, ATP5MG, SPCS2, JCHAIN, RPL18A, NASP, RASGRP2, CDKN3, TUBB, ACYP1, H2BC11, NUDT1, BLOC1S1, HLA-E, H2AZ2, SMC4, MCM6, KLF2, SIVA1, CKS1B, HSPA5, MT-ATP6, TPX2, SGO2, MZB1, MKI67, TMEM59, H1-2, CENPH, CLSPN, RAD21, B2M, CHEK1, WEE1, CXCR4, SARAF, SSR4, SEC62, RNASEH2C, UBE2S, DNMT1, UQCRB, BRCA1, MYDGF, H3-3A, TOP2A, NCAPD3, HLA-A, DTYMK, NDC80, TMEM106C, PAPOLA, CD79B, KIF23, ZWINT, CYP20A1, DAD1, CYBA, CCND1, CENPU, WDR76, BUB1, IFI6, DNAJC9, CFL1, TMSB10, CD63, LRPAP1, RPL7A, MT-ND5, PCLAF, COX7A2, BIRC5, TUBB4B, FRZB, PCDH9, CENPF, KNL1, UBE2T, EEF1D, S100A6, RPS25, MT-CO3, RACK1, KIF22, RPS4X, MT-ND6, MND1, CCDC90B, EEF1B2, RPS28, PDIA6, TNFRSF17, CBX5, EMC7, NUSAP1, MT-ND3, HLA-C, RPL36AL, CDT1, KIF11, IFI27, MCM3, ANP32B, DERL3, MYC, NUCKS1, SERPINB6, CALM3, MT-ND4, CD46, PHF19, TMBIM6, BARD1, NSD2, NDNF, IFI27L1, CENPK, SPC24, SNRPB, MXD3, CARHSP1, FGF7, GAPDH, ATP5MJ, HMGB2, MT-CO1, TACC3, POC1A, NUCB2, KIF20B, RPS3A, KPNA2, SMC2, MYEOV, PTTG1, ASPM, SDF2L1, MT-ND4L, SEC61G, HMMR, NUF2, CCDC34, H2AX
Column: 41467_2022_28266_MOESM3_ESM.xls-NDMM06-gene
Caption: of the differential expression analysis for each individual patient is available at Supplemental Data **1**  Supplemental data 1

Genes (37): TMSB10, LGALS1, FABP5, CACYBP, TYROBP, CCND2, MANF, HMGN2, HSPA5, H4C3, STMN1, CD79A, KLF13, ISG15, MZB1, TIMP1, HBD, HSP90AA1, DPEP1, IFI6, JCHAIN, TMSB4X, EDNRB, UBE2C, SELENOK, TNFSF10, HMGB2, TUBA1B, RSAD2, DUT, S100A4, DNAAF1, HSP90B1, ACTG1, IFI27, H2AZ1, HERPUD1
Column: 41467_2022_28266_MOESM3_ESM.xls-NDMM07-gene
Caption: of the differential expression analysis for each individual patient is available at Supplemental Data **1**  Supplemental data 1

Genes (25): ISG15, KRT8, H2AZ1, TUBB, TFF3, IFI6, CYBA, TPO, STMN1, IFI27, DPEP1, IGLL1, DUT, PLAAT2, TMSB4X, MYH7, IL32, TUBA1B, HMGB1, LAMP5, HGF, H4C3, CD48, SOCS3, JUN
Column: 41467_2022_28266_MOESM3_ESM.xls-RRMM01-gene
Caption: of the differential expression analysis for each individual patient is available at Supplemental Data **1**  Supplemental data 1

Genes (27): RPN2, RPL12, HMGB2, RPL36A, NUCB2, RPS26, RPL10, FRZB, FXYD5, HSP90B1, HELLS, RPL31, H4C3, DERL3, UBE2C, H2AZ1, LGALS1, PDIA3, CENPF, RPL39, DUT, FABP5, ASPM, ITM2C, FAM133A, STMN1, RPS4X
Column: 41467_2022_28266_MOESM3_ESM.xls-RRMM02-gene
Caption: of the differential expression analysis for each individual patient is available at Supplemental Data **1**  Supplemental data 1

Genes (26): MT-CO2, EEF2, PIM2, FBXW7, HMGB2, CST3, PRDM1, MT-ND1, ATF5, H2AZ1, RPA3, H4C3, STMN1, TUBA1B, SSR4, CD79A, FTL, DUT, TMSB4X, NUDT1, MT-ATP6, ISG15, TFF3, IFI27, H1-2, FTH1
Column: 41467_2022_28266_MOESM3_ESM.xls-RRMM03-gene
Caption: of the differential expression analysis for each individual patient is available at Supplemental Data **1**  Supplemental data 1

Genes (66): EYA1, PDX1, KXD1, PCLO, IQGAP3, ZIC4, GABRG3, PDHA2, PXDC1, NPR2, CPM, CNTNAP4, RAI1, PTPN14, TUBGCP6, GALNT18, ZNF835, SRSF4, PRSS12, SIM2, FAT2, ABCA9, MITF, GABRB3, WDR87, COL28A1, OR52B6, ACTG1, AGAP2, UMODL1, ANO1, UBR4, INSL3, AEBP1, ROBO1, RNF169, ELN, SACK1H, AHNAK2, ZNF44, ZNF469, NDST4, UNC13C, ZNFX1, TSFM, EIF2AK1, GRM5, TMCO2, ZNF816-ZNF321P, TLL2, MAGEL2, SALL3, DYDC2, MYCL, GFPT1, EMID1, TFR2, FAM107A, BRAF, ATG7, IFRD2, SLC52A3, PKHD1, IGLL5, KIF26A, TTC23L
Column: 41467_2022_28266_MOESM4_ESM.xlsx-NDMM01-gene
Caption: 5A. Among these somatic mutations, 665 were predicted to cause an amino acid alteration, 7**2**  Supplemental data 2

Genes (66): NBEA, ADGRB1, GRAMD4, CAMSAP2, ACOT11, VCAM1, ADH1B, SHROOM3, SPTBN4, CDK8, EIF4A1, PLB1, SMOC2, NRG3, NEB, PDZRN3, TM2D1, TTC39C, SAMHD1, TRRAP, CCDC40, VCP, SULT6B1, TTN, ZNF652, DHTKD1, PRMT6, AGBL3, LMNTD1, CLPTM1L, FASTKD5, EIF3L, ZNF385D, CHM, NFKB2, MTMR1, ZAP70, GNE, PAAF1, CTNNA2, VSIG10L, NOA1, S100G, ATM, STARD9, PCDHGB3, CBLL2, STARD5, PCDHB7, CPEB4, HCN4, MUSK, TECPR2, GPR87, ITGA3, SMTNL1, ZNF484, TRMT44, SPTLC1, JAK3, SYNPO, ATP11A, TPO, ATAD5, ITGA6, CYLD
Column: 41467_2022_28266_MOESM4_ESM.xlsx-NDMM02-gene
Caption: 5A. Among these somatic mutations, 665 were predicted to cause an amino acid alteration, 7**2**  Supplemental data 2

Genes (19): RNF128, FAM221B, RNF213, JMJD7-PLA2G4B, NWD1, TYR, SRGAP1, EFTUD2, UBN2, CCDC159, NR0B1, CA9, RPS2, XAB2, IGLL5, RGS20, PZP, MUC16, TRIO
Column: 41467_2022_28266_MOESM4_ESM.xlsx-NDMM03-gene
Caption: 5A. Among these somatic mutations, 665 were predicted to cause an amino acid alteration, 7**2**  Supplemental data 2

Genes (29): PNKP, KPNA6, DSG1, NBR1, SPINK5, TNFRSF12A, EYS, KCNA4, CHD2, TDRD6, EFNA4, FBN1, RAD54L2, MLPH, HSP90B1, NR6A1, RRP8, TENM4, DEPDC1B, SATL1, NUP98, IQSEC1, HMGCR, FKBP10, HMCN2, POU4F3, USP26, REPS1, MEGF9
Column: 41467_2022_28266_MOESM4_ESM.xlsx-NDMM04-gene
Caption: 5A. Among these somatic mutations, 665 were predicted to cause an amino acid alteration, 7**2**  Supplemental data 2

Genes (86): DNHD1, NCKAP5L, PCLO, HHEX, CLU, CLSTN1, HCK, PCDH8, MYBPHL, KIF12, MAF, GMPPA, DDX4, SCN7A, ST3GAL4, PRNP, HPS4, ESRRG, CHRNA4, HOXC11, CFTR, MUC19, ATOSB, MYO1B, CXCR4, POLR2A, PAK1, NEU2, BMP1, NRAS, GLT1D1, ADCY5, BAAT, SPATA21, DSP, OR4K2, TTN, MDC1, NLRX1, ZNF469, TGM6, KMT2C, ABRAXAS2, AQP4, APOB, GP6, NUFIP1, POLR3K, MBNL1, PAX6, BORCS5, SERP1, CDC42EP4, SPEG, PCDHA3, KIAA0586, ZNF629, TBX18, WSCD1, RSBN1L, RASAL2, EXT1, AMOT, DSCAM, HRNR, MAP7, CEP89, IL20RA, GRIN2A, DIP2B, FOXRED1, PTH, SLC2A1, HELQ, SLITRK6, CD3G, PCARE, IGLL5, PCDHGB4, CSMD2, CPN1, LPL, FBXL18, FAM135B, MAP2K3, WDR83
Column: 41467_2022_28266_MOESM4_ESM.xlsx-NDMM05-gene
Caption: 5A. Among these somatic mutations, 665 were predicted to cause an amino acid alteration, 7**2**  Supplemental data 2

Genes (60): TBC1D8B, C9orf43, OR51B4, KTN1, ZNF423, RCN2, ALK, COL13A1, FREM1, MAP2K7, OPHN1, TEX15, PDILT, IGLL5, ADCY5, KMT5A, IL16, HK2, PAGE2, IRX2, OLFML3, EPHB4, CNN1, WSCD2, DOCK4, NEK10, ENDOD1, MINDY2, ENPP2, DNAH7, LPIN3, WDR62, TIGD7, SLC25A41, IQCN, ENC1, RPGRIP1, SI, CMC1, AKR7A3, RSU1, EVC2, RNF213, TP53, ZFR2, NEB, IL36R, HGS, FAM3D, ATP6AP1, SMPD1, SLC44A1, ZNF775, JAG2, GPR179, SSC4D, CAVIN2, PANK1, TACC1, CYP2C9
Column: 41467_2022_28266_MOESM4_ESM.xlsx-NDMM06-gene
Caption: 5A. Among these somatic mutations, 665 were predicted to cause an amino acid alteration, 7**2**  Supplemental data 2

Genes (124): DCBLD1, EIF2AK3, OTOF, PTPN11, CEBPZ, THBS2, ZNF600, DHRS13, KCNK3, CCDC42, EIF4A1, GDF2, SLC22A8, LIPM, MAFA, HSD11B1L, PEX12, PCDHB15, TMEM72, DPH2, PLEKHA2, SLC2A10, TRDN, TET3, BCAR1, TCAP, POLK, ASZ1, GABRD, TENM1, ZNF589, KCNH1, TAS2R3, SACK1A, DOCK1, TEX38, LRRC7, COL26A1, PCNX2, KHDC1, ZNF622, SLC15A3, TBC1D31, HSD11B1, DCC, NPAT, RUNX3, GARIN4, DUSP22, TP53, PTGFRN, CABYR, BLM, PDE1C, ZDBF2, WDR88, KAZN, KLK11, ZNF599, RHOBTB1, PDXDC1, ZIC4, AK8, NRP1, ZNF699, TUBA3D, ZNF619, NCKAP5, ITPRID2, SLCO5A1, ANO7, TPO, LTBP1, OR6C1, COL8A1, B3GALT4, AMBRA1, ALOX15B, SALL1, FAM171A1, CCND3, DDX31, MAGI1, KNDC1, SGSM1, ATAT1, CNGB3, SACK1B, ATP10B, XKR6, ATP10A, TRABD2B, TXNDC2, ICAM5, PCK2, ZNF91, OR7E24, CEMIP2, COQ8A, GNAS, LRP5, MYORG, CPSF1, COL21A1, ATP13A5, PSMD3, ABCA13, NAALADL2, KMT2B, TXNDC16, CSMD3, IQCF2, ADGRF1, PCDH10, OR5M10, TTC16, TBC1D24, ADGRV1, DIP2C, NF1, ZNF775, LGALS9, ADAMTS9, MUC16
Column: 41467_2022_28266_MOESM4_ESM.xlsx-NDMM07-gene
Caption: 5A. Among these somatic mutations, 665 were predicted to cause an amino acid alteration, 7**2**  Supplemental data 2

Genes (247): FADS3, AHNAK2, SMIM1, SNX29, UNC13C, CAMK2D, RYR2, CYP4A22, SALL3, CD5L, ZCWPW1, USP17L1, MAN2B2, DNAH3, RBMXL2, RREB1, RYR3, ZFP41, PLIN4, HOXD4, PKP4, SRBD1, GOLGA8T, OTUD7A, GDF6, PC, TTC12, MAST4, SP110, TRAPPC9, ZIC1, RRP12, EXT2, VIL1, PLIN3, MUC5B, GPR6, CDH22, COL2A1, ZEB2, IRF2BPL, SP5, SCML4, KLK12, MGAT3, ENTREP3, FUT4, NACC2, FBXL5, KIF18A, COL9A1, LOXL1, CELSR1, POLR3B, DST, NOTCH3, NMUR1, FAT4, TMEM63B, PRNP, RBM34, BCL9L, CACNB4, NAXE, ZMIZ2, ITPR1, EPHA8, ANKRD13B, TRPM2, VCP, TPSAB1, RUBCN, CNBD1, CCDC180, IFT172, ZNF506, SLC6A13, CCRL2, BUB1B, USP35, BTBD19, NACA, LMBR1, ZMYM2, TAFA5, ADCY5, ASTN1, TMEM44, C7, FRAS1, TET1, IMPG1, KANK1, ABCC10, SLFN13, CAPN14, ZNF709, FBXO38, KRTAP5-9, DVL1, MROH8, TMEM151B, BPIFA3, PCDH18, EDC4, KPNA7, MYB, DCUN1D4, PLEC, NYNRIN, KLRF2, NIM1K, SPATA31H1, DOCK9, TSPAN33, ACACA, DCP2, KIAA1549L, DENND1C, CAD, COL7A1, TRIM67, CRACD, TTN, SIX6, UBALD1, TMEM151A, TANC1, GSTM5, SENP3, FBXO10, SLC24A3, NAA30, KIF2A, C11orf96, NLRP10, MATR3, NRAS, DEPDC5, TCN1, MAGEL2, ZFAND3, ZNF836, RGSL1, ARMH4, MUC5AC, ASB1, MYC, USP43, GPR179, NID1, KBTBD13, IPO7, TBX18, CELSR2, RAD51, GPATCH3, TBX3, CSF1, ITGA2B, CABP5, ADAMTSL1, USP49, ECM1, HERC1, MOGS, TPO, NELL1, ZNF729, ATXN1L, DPYS, KCTD4, GRM4, ACSM4, ZMAT3, TTC28, COMMD9, PLEKHA6, RNF38, NWD1, CRY2, ARAP1, SLC4A5, HIC1, RPTOR, FER1L6, KRT2, RAI1, DTWD2, MC4R, SEMA5A, AHNAK, TBC1D4, STOML1, PLCD3, EPHB2, CDH20, CNTN3, KIF20B, ELP3, CFAP97, LRWD1, FAT2, PIP5KL1, ZNF324, DNAH2, ACTL6B, SLC30A10, CHD2, BRAF, CUX2, PKD1L2, XDH, TRIM16, FGF8, ZNF785, G6PC1, HS3ST5, POTEM, GRIK5, CUL7, NFATC1, ANK2, LOXL4, RFX4, ZNF407, HRNR, ECPAS, DLEC1, LYPD1, CECR2, ZNF681, CFAP184, INHBB, C6orf141, ANO4, DNHD1, ANKRD13D, IFNAR2, ZBED5, ACTL7B, ZNF462, TRIM9, SHISA8, KIAA1958, MFHAS1, DDI1
Column: 41467_2022_28266_MOESM4_ESM.xlsx-RRMM01-gene
Caption: 5A. Among these somatic mutations, 665 were predicted to cause an amino acid alteration, 7**2**  Supplemental data 2

Genes (131): PRKD2, U2SURP, FBLN2, LRBA, TBCCD1, NOTCH1, RAB3GAP2, KLHL14, CNKSR3, TTI2, SCNN1B, ARF1, SH3PXD2B, MYO18B, PHKB, CRIM1, TEX2, RAI1, NEBL, ZNF485, RAB11FIP5, ZNF608, PSG9, IGSF8, LRIT1, SBNO1, SHC2, MMP12, MYOM2, INTS5, JARID2, GOT1L1, HTR4, CBFA2T2, ATM, GUCY2D, FUT8, USP46, MYO15B, CHRD, EIF1AX, MGMT, DOCK4, MCRS1, SPTBN2, TGM1, ZNF512, GRM5, CSPG4, SLC8A1, ARHGEF16, SPOCK1, CPPED1, NAV3, IRF4, JRK, TRAF3, HIC1, LDHD, DNAH5, ASPSCR1, GP6, OR10Q1, CRYGA, KCNH3, FAT2, ACOT8, NLRP10, CD248, FOXG1, TRIO, TCF7L2, PLEKHG4B, PIWIL1, ESPL1, COL17A1, SMOX, VTI1A, KCNJ9, ALOX12, ALB, CDT1, LRRK1, FN1, MUC16, CLASP1, INPP4B, PLXNB2, NUFIP2, ZAN, OTOGL, UGT1A9, KRT84, FOXN1, PTH1R, FAM149B1, INTS10, CEP41, PRKCG, CCER2, ATG9A, MAGEC2, TMPRSS11B, GAS7, CSNK1D, WDR87, AGT, PARD6G, BRME1, DOCK8, KLF2, E4F1, DOLK, SCN4A, VIPR2, EML2, SORBS1, USP29, PCDHB14, CTTNBP2, SMAD6, DSC1, UBE2L3, SHROOM3, STAP2, LIPG, PLCB2, XKR6, SPATA13, AKAP9, AHNAK
Column: 41467_2022_28266_MOESM4_ESM.xlsx-RRMM02-gene
Caption: 5A. Among these somatic mutations, 665 were predicted to cause an amino acid alteration, 7**2**  Supplemental data 2

Genes (170): MAP1A, SYTL2, CLEC4M, HNRNPA2B1, PLCB4, VPS16, WWC2, ARSK, FSTL5, SPEF2, ZIM3, RIMBP2, RASGRF1, KALRN, CYP3A43, SEMA6C, PSMC3, ZNF592, TIAM2, TMEM132D, GPR12, GRIN2A, RAB9A, ZNF582, CYP2U1, TXNDC15, SPNS1, VSIG10L, TMEM108, FARSA, TLR4, LUC7L3, SMIM35, SCEL, FTCD, RASAL2, DCUN1D4, ZBTB41, NAGPA, SCAPER, DLX6, FGD2, GPRIN2, OR2L13, TPRN, BTN2A1, MCM6, CEP350, ITGA5, BICDL1, BHLHA15, TERT, CHTF8, KIF26A, DECR1, SCAF11, ADA2, ADAMTS16, ARHGEF10L, GPR179, TLK2, BMP2K, PTPRS, SLC38A8, TUBA3E, PPP1R15B, ATP2B2, PASK, MYCBP2, ZNF169, ZNF780B, DIO2, GALNT17, KRAS, TNPO1, TRAF3, SHCBP1L, AGXT2, NR1H3, CNTNAP1, PGAP4, TIAL1, ADAM33, GUCA2B, TOP2B, HNF4A, ZNF862, OR51B4, EPRS1, CNTN5, PRRC2A, FAM47C, LRRC14B, ZNF526, DIP2B, PLXNB1, ZNF578, RSF1, MUC5B, ZNF724, EIF4G2, MGAM, ECI2, TTN, GRM3, HTR1A, KCNIP4, INPP5E, SLCO6A1, SLC2A6, VSIG2, PTBP1, TRIM11, ENGASE, H3C11, HOXA13, SBK3, NDUFAF2, TRAM2, ASMTL, ADAMTSL4, PLEKHJ1, METTL6, ACVR1C, FAAP24, CD59, MUC12, RRBP1, SPATA32, TJP3, FAT3, DDX41, DNAH7, LGR5, KCNG1, NUP58, CLEC17A, CLCN5, RNF112, CYP4F11, TUT1, KIAA1958, COL3A1, CNGB1, MYADM, SLC22A8, BNC1, MUCL3, TMTC1, MEIS2, NUP210L, DMXL2, BPTF, CGNL1, NEUROD6, CUX2, SERINC4, ZNF254, EMB, RARS2, CSMD1, TLR5, GREB1L, GAA, C1orf50, LIN37, COPS8, DNER, RAPGEF1, SIDT2
Column: 41467_2022_28266_MOESM4_ESM.xlsx-RRMM03-gene
Caption: 5A. Among these somatic mutations, 665 were predicted to cause an amino acid alteration, 7**2**  Supplemental data 2

Paper: PMC8831582
